Paper: PMC12076955
Gene lists read by software from the paper's tables and supplementary files (Rummagene). Names were converted to human gene symbols, whatever the organism studied; row order is not kept.

Column: 40170_2025_391_MOESM1_ESM.docx-1-Cytokine_Chemokine; 40170_2025_391_MOESM1_ESM.docx-7-Cytokine_Chemokine; 40170_2025_391_MOESM1_ESM.docx-8-Cytokine_Chemokine
Genes (6): CCL2 CXCL8 IL10 IL18 IL1B IL6
